Source: Rummagene, which extracts columns of genes from supplementary tables. Genes are given as human symbols even where the study used another organism, and not in the table's order.

Genes (129): NDRG2 ALDH3A2 RAB14 SLC7A5 VAPA CHD4 BLMH FARSA CDC5L SEC23IP S100A11 NUMA1 SEPTIN8 VCL AP1G1 SUN2 ACTN4 ALDH6A1 HMGN1 ITGA6 DBI PES1 SLC2A1 GAA SART3 HSPH1 DDX21 SH3BGRL DRG1 EML2 NAT10 ADSL CA2 NSUN2 PSME3 DDX18 LMNA ADSS2 VCAM1 H1-3 SLIRP H1-0 ALDH2 HLA-G USP10 TCIRG1 GLO1 NDUFB9 GOT1 MYO1D SWAP70 CGN AIMP1 CSE1L NIBAN1 PTPN1 COL14A1 TMEM43 HSPA4 TPM4 PABPC4 TOP1 TRIP13 PFKL SLC25A10 EIF2B4 GRHPR PLGRKT MARS1 DDAH2 GCN1 TRIM28 PGAM5 KPNA2 TTN LAMTOR1 DYNC1I2 PGRMC1 GNA11 FKBP3 LEMD2 HSD17B4 BSG KIAA1217 NIBAN2 MDH1 DNAJA2 CRIP2 PBXIP1 HLA-DQA1 SORBS2 RMDN1 P4HA1 HNRNPUL2 RPL28 VTN SHMT2 PMPCA PTK7 OGN BZW2 FKBP15 MYH10 FKBP5 MACROH2A2 EMD RPL32 CMAS ATP5MK SF3A1 ERMP1 PGM3 RFC4 TM9SF4 AK1 S100A13 CYP1B1 SLC3A2 PREP GGCT SNRPE GFUS LBR EMILIN1 BLVRA IPO7 ANXA1 CORO1C RAB25
Column: crc-25-0034_supplementary_table_2_suppst2.docx-0-Gene_names

Paper: PMC12210225
